Paper: PMC2727590
Source: Rummagene, which extracts columns of genes from supplementary tables. Genes are given as human symbols even where the study used another organism, and not in the table's order.

Column: v1.xml-Table_2-13C_NMR
Genes (5): C2 C3 C4A C5 C6
